Paper: PMC5269473
Gene lists read by software from the paper's tables and supplementary files (Rummagene). Names were converted to human gene symbols, whatever the organism studied; row order is not kept.

Column: v1.xml-TABLE_1-Gene
Genes (32): LRP5, CPED1, SOST, WLS, MEPE, GALNT3, WNT16, TMEM263, KCNMA1, FAM3C, MARK3, DKK1, MEOX1, SAMD12, CYLD, PPP6R3, INSC, MERTK, TNFRSF11B, BTBD3, DLG5, LRP4, MEF2C, HIC1, WNT4, HOXC6, SPTBN1, HDAC5, SP7, WNT5B, FUBP3, SMG6
